Gene lists read by software from the paper's tables and supplementary files (Rummagene). Names were converted to human gene symbols, whatever the organism studied; row order is not kept.

Genes (10): APOB, APOC3, APOC4, CD300LG, CELSR2, HAPLN4, LIPG, LPL, PCSK9, PVR
Column: v1.xml-Table_2-Gene

Paper: PMC8863365
